Paper: PMC10345115
Source: Rummagene, which extracts columns of genes from supplementary tables. Genes are given as human symbols even where the study used another organism, and not in the table's order.

Column: 41419_2023_5956_MOESM2_ESM.docx-0-Gene
Caption: Supplementary Methods and Tabled
Genes (5): GAPDH SMAD2 SMAD3 TGFBR1 WFDC3
